Paper: PMC7186226
Gene lists read by software from the paper's tables and supplementary files (Rummagene). Names were converted to human gene symbols, whatever the organism studied; row order is not kept.

Column: 41398_2020_793_MOESM5_ESM.docx-0-Supplementary_Table_4_Gene-wide_association_results_for_51_unique_genes_from_the_OCD_landscape_and_the_OCS_factors_symmetry_counting_ordering
Caption: adjusting for LD structure = 2,189 revealed a significant association with ‘symmetry/counting/ordering’ (P = **4**)  Supplementary Table 4
Genes (26): ADD3 ARHGAP15 BDNF BTBD3 CCNC CYTIP DCC DLGAP1 DLGAP3 DNAI1 DOCK1 EBF2 EFNA5 EREG FKBP1A GJD2 GNRH1 GRIN2B HOXB8 HTR1B IGF1 IGF1R IRS2 ITGA9 KCNB2 KCNQ1

Column: 41398_2020_793_MOESM5_ESM.docx-0-Supplementary_Table_4_Gene-wide_association_results_for_51_unique_genes_from_the_OCD_landscape_and_the_OCS_factors_symmetry_counting_ordering_2
Caption: adjusting for LD structure = 2,189 revealed a significant association with ‘symmetry/counting/ordering’ (P = **4**)  Supplementary Table 4
Genes (16): REXO1 SEMA4D SERPINH1 SLC1A1 SLIT3 SLITRK5 SORBS1 TBP TFDP2 TNF TRIOBP TSPAN14 TXNL1 UBL3 ZBTB43 ZFP64
